Source: Rummagene, which extracts columns of genes from supplementary tables. Genes are given as human symbols even where the study used another organism, and not in the table's order.

Genes (10): TTN, MYPN, DES, RYR2, SCN5A, LMNA, MIB1, KCNQ1, MYBPC3, MYH7
Column: life-15-00150.nxml-Table_1-Gene_Symbol

Genes (9): KCNQ1, LMNA, DES, MYH7, SCN5A, MYBPC3, TTN, MYPN, MIB1
Column: life-15-00150.nxml-Table_2-Unnamed_7

Paper: PMC11856360
